Paper: PMC11515088
Source: Rummagene, which extracts columns of genes from supplementary tables. Genes are given as human symbols even where the study used another organism, and not in the table's order.

Column: 12864_2024_Article_10927.nxml-Table_2-Gene_name
Genes (7): COX5A, COX7C, MYBPC3, MYO7B, NDUFV1, UQCR11, UQCRFS1

Column: 12864_2024_Article_10927.nxml-Table_3-Gene_name
Genes (11): FGF14, IGFN1, LDHA, MTMR7, MYO15A, MYOZ2, SIM2, TFEB, TMOD1, TNNC1, TPM1

Column: 12864_2024_Article_10927.nxml-Table_5-Gene
Genes (12): COX5A, COX7C, FGF14, MTMR7, MYBPC3, MYO7B, MYOZ2, NDUFV1, TMOD1, TNNC1, UQCR11, UQCRFS1

Column: 12864_2024_10927_MOESM1_ESM.docx-4-Associated_Gene_Name
Genes (21): COX5A, COX7C, GADD45B, GREM1, MYBL2, MYBPC3, MYF6, MYLK2, MYO10, MYO7B, MYOC, MYOZ2, NDUFV1, PPARG, RAD9B, SEMA3A, SERPINB10, SLC1A6, SLC23A3, UQCR11, UQCRFS1

Column: 12864_2024_10927_MOESM1_ESM.docx-6-Associated_GeneName
Genes (14): COX5A, COX7C, FGF18, MB, MDH1, MTERF2, MTMR7, MYBPC3, MYO7B, NDUFV1, SLC23A3, SOD2, UQCR11, UQCRFS1

Column: 12864_2024_10927_MOESM1_ESM.docx-7-Associated_Gene_Name
Genes (19): CAMK1D, FGF14, HOMER2, HOXC10, IGFN1, LDHA, MTMR7, MYC, MYLK2, MYO10, MYO15A, MYOD1, MYOZ2, SIM2, SMTNL1, TFEB, TMOD1, TNNC1, TPM1

Column: 12864_2024_10927_MOESM1_ESM.docx-9-Associated_Gene_Name
Genes (15): FGF14, GREM2, IGFN1, LDHA, MTMR7, MYH13, MYO15A, MYOZ2, SEMA3E, SIM2, TFEB, TMOD1, TNNC1, TPM1, WNT2B
